Paper: PMC6991960
Gene lists read by software from the paper's tables and supplementary files (Rummagene). Names were converted to human gene symbols, whatever the organism studied; row order is not kept.

Column: pone.0227279.s001.docx-0-HGNC_symbol
Caption: were identified in comparison to normal and LV-ctr-transduced cells (Figs 1B and 2 and **S1 Table**)  Under- and over-expressed genes were obtained merging the overlapping genes coming from three approaches: 1) paired pair-wise comparisons using the Affymetrix GCOS comparison algorithm, 2) using dChip Compare Sample procedure, 3) paired t-test using Partek GS®.FC, fold change. T test, paired t-test applied comparing LV-GsαR201C to mock treated hBMSCs.(DOCX)  Click here for additional data file
Genes (309): ABL1, ABTB3, ACAN, ACKR3, ADAM12, ADAMTS5, ADAMTS6, AFF3, AHNAK2, ALG9, ANGPTL2, ANKRD29, ANKRD44, ANTXR1, APELA, APOE, ARHGAP28, ATP8B1, B3GALT2, BAMBI, BCL3, BEND5, BHLHE40, BMP2, BMP6, BNC2, BOC, C12orf75, CALHM6, CAMK2N1, CAND2, CAVIN3, CCDC9B, CCL2, CCL8, CCN4, CCNYL1, CD14, CD55, CD9, CDKN1C, CDO1, CFAP69, CFI, CHI3L2, CHL1, CHMP1B, CHRDL1, CLU, CNTNAP2, COLEC12, CRIP1, CRISPLD1, CRISPLD2, CRYAB, CSGALNACT1, CSPG4, CXCL1, CXCL12, CXCL13, CXCL16, CXCL6, CYTL1, DACT1, DAPK1, DDIT4L, DIRAS3, DKK1, DMPK, DOCK10, DPYSL4, DTWD1, DUSP4, ECRG4, EDNRB, EFHC2, EFHD1, ENOX1, ENTPD1, EPHB1, FADS3, FAM13C, FAM162A, FAM167A, FANK1, FBXO32, FGD4, FKBP7, FLRT2, FLRT3, FNDC1, FOXC2, FOXQ1, FRY, FZD1, GALNT15, GASK1B, GEM, GFPT2, GLCCI1, GLT8D2, GMNN, GNAL, GNG2, GOLM1, GPC6, GPR155, GRIA3, HDAC4, HDAC5, HDAC9, HEPH, HLA-DPA1, HMCN1, HPD, HS6ST1, HSPB7, ID4, IFI44L, IGF1, IGFBP5, IL18R1, INHBE, INKA2, IRAG1, ITGA8, ITPRIP, KALRN, KANK1, KANK4, KCNB1, KCNE4, KCNJ8, KCNK15, KCNK3, KCNK6, KIAA1217, KIAA1671, KIF26B, KLF2, KLHL13, KLRC2, KRTAP1-5, LAMA4, LBP, LGR4, LIFR, LIMS2, LMO7, LPL, LRRC15, LRRC2, MAP7, MARCKSL1, MASP1, MAST4, MCC, MCTP2, MEF2A, MFGE8, MGP, MID1, MME, MMP13, MMP16, MMP2, MRPS6, MYO10, NAP1L1, NAV3, NDNF, NIM1K, NLGN4X, NR4A2, OSMR, P4HA3, PAPPA, PCDHB10, PCDHB2, PCOLCE2, PCSK1, PDE10A, PDE4D, PDE7B, PDGFD, PDGFRL, PDZRN3, PGF, PGM2L1, PHACTR2, PHC2, PHLDA1, PI15, PIK3R3, PITPNC1, PLA2G4A, PLAU, PLD1, PLPP1, PLSCR1, PLXDC2, PLXNA4, POSTN, PPARGC1A, PPFIBP2, PPP1R14A, PPP1R14C, PPP2R1B, PRDM1, PRL, PRR5L, PRSS35, PTGFR, PTGFRN, PTGIS, PTGS1, PTP4A1, PXN, RAB20, RAB27B, RABGAP1, RAMP1, RBP4, RCAN2, RERG, RETREG1, RFTN1, RGS2, RIMS1, RIPOR2, RNF141, RNF144A, RNF144B, RNF175, RORA, RORB, S1PR1, S1PR3, SAT1, SCARA5, SCG2, SEMA6D, SERINC5, SESN3, SFRP1, SFRP2, SFRP4, SHISAL1, SIK2, SIRPA, SLC16A6, SLC18B1, SLC1A3, SLC22A23, SLC22A3, SLC38A4, SLC5A3, SLIT3, SLITRK4, SMIM3, SMIM43, SNCAIP, SOBP, SOX4, SPAG4, SPINT2, SPON1, SPTSSA, ST3GAL5, ST8SIA4, STAMBPL1, STAT4, STC1, STEAP1, STEAP2, STEAP3, STEAP4, STING1, STMN2, SULF2, TANC2, TBX3, TEK, TF, TFPI, TGFB3, TGFBI, TIFA, TJP2, TM4SF1, TMEM100, TMEM158, TNFAIP6, TNFRSF11B, TNFRSF21, TNFSF11, TNS3, TPM1, TPST2, TRPC6, USP53, VASH2, VEGFC, VMO1, WDR86, WNT4, WNT5A, WWC1, ZFP36L2
